Paper: PMC5589808 (part 1 of 2)
Gene lists read by software from the paper's tables and supplementary files (Rummagene). Names were converted to human gene symbols, whatever the organism studied; row order is not kept.

Column: 41598_2017_10983_MOESM7_ESM.xls-Table_s6_VENN_AD_vs_CNT_UP-GeneSymbol
Caption: Table s6
Genes (835): AADAC, AASDH, ABCA6, ABCB6, ABCC3, ABCD2, ABCE1, ABHD14A, ABHD5, ABITRAM, ABLIM3, ABTB3, ACAA2, ACACB, ACE2, ACKR3, ACO1, ACSL1, ACSL4, ACSM3, ACTL8, ACTR3B, ADAM12, ADAM23, ADAMTS18, ADAMTSL4, ADGRB2, ADGRG2, ADH1A, ADH1B, ADH1C, ADIPOQ, AGAP3, AGPAT5, AGTR1, AIFM2, AK4, AKAP1, AKR1B1, AKR1C1, AKR1C3, AKR1C4, ALDH1L1, ALDH3A2, ALDH9A1, ALG2, ALG3, ALG6, ALG8, ALKBH2, ALOX15B, ALOX5AP, AMBP, AMD1, AMPH, ANAPC1, ANGPT1, ANGPTL1, ANGPTL4, ANKRD23, ANKRD42, ANO3, AOC3, AOX1, APC2, APLN, APOC1, APOD, APOE, AQP7, AQP9, ARB2A, AREG, ARHGAP6, ARMC2, ARMC8, ASB13, ASB4, ASPA, ASS1, ATG4C, ATOH8, ATP1A2, ATP5MC1, ATP8B4, ATR, AZGP1, BATF, BBOX1, BCHE, BCL2L11, BCL6, BLOC1S4, BMP5, BMP6, BNIPL, BOLA2B, BTG2, BZW1, C10orf90, C11orf71, C11orf86, C12orf60, C14orf180, C1GALT1C1, C1QB, C1QTNF1, C1QTNF4, C2orf72, C5AR1, C6, C7, CA5B, CACNA1G, CADM3, CARF, CASP7, CAT, CBR1, CCDC181, CCDC68, CCDC69, CCDC86, CCNE1, CCNH, CCT6B, CD248, CD36, CD55, CDH13, CDH15, CDK5RAP2, CDO1, CEBPA, CEBPZ, CEP44, CEP68, CEP83, CES1, CFAP206, CFAP69, CFAP96, CFD, CGREF1, CH25H, CHCHD7, CHI3L2, CHMP1B, CHRNA5, CHST1, CHST11, CHST2, CIB4, CIDEC, CILP, CITED1, CLASP1, CLCA2, CLCN5, CLDN23, CLDND2, CLK4, CLXN, CMBL, CMKLR1, CMSS1, CNPY2, CNR1, COA4, COL16A1, COL27A1, COL4A1, COPS8, COQ8A, COX11, CPE, CPS1, CREB3L3, CREG1, CRH, CRISPLD2, CRLF1, CSAD, CSKMT, CST11, CSTF2T, CUL4B, CXCL2, CXCL3, CXXC4, CYB5A, CYB5D1, CYCS, CYP1B1, CYSRT1, CYTL1, DBNL, DCN, DCUN1D3, DEPTOR, DGAT2, DHODH, DHRS2, DHRS9, DIXDC1, DKC1, DNAJB11, DNAJC25, DPY19L1, DPY19L3, DUSP1, DYDC2, EBF1, EBPL, ECE2, EDEM3, EDNRB, EFCAB3, EFNA1, EGFL8, EIF4A3, ELOVL5, ENGASE, ENKUR, ENOX1, ENPP2, EPB42, EPHA4, EPOP, ERCC4, ERVMER34-1, ETFDH, F11R, F3, FABP4, FABP5, FAM110B, FAM117B, FAM13A, FAM162A, FAM162B, FAM216A, FAM241A, FAM43A, FAM81A, FASTKD2, FASTKD5, FDCSP, FDXR, FFAR3, FGFBP3, FGR, FITM2, FKBP11, FKBP14, FKBP5, FKTN, FLVCR2, FMO1, FMO2, FMO3, FOXC1, FOXO1, FPR3, FXYD3, FZD4, G0S2, GABRE, GADD45B, GALNT15, GALNT18, GCLC, GCSH, GEMIN5, GEMIN6, GGCT, GK, GLA, GLCCI1, GLIPR2, GLIS1, GLP2R, GNL3, GNL3L, GPAM, GPATCH4, GPC4, GPC6, GPD1L, GPHN, GPR155, GRIA3, GRIN2C, GRK3, GRPEL1, GSE1, GUCA1B, GUF1, GZF1, H2AC6, H2BC18, HADHB, HAS1, HDAC4, HEMK2, HES7, HIF1A, HILPDA, HIPK2, HK2, HLA-DMB, HLA-DOA, HLA-DPB1, HLA-DQA1, HLA-DQB1, HLA-DRA, HMGCS2, HMOX1, HNRNPA1, HNRNPU, HOMER1, HOXA11, HP, HPR, HS2ST1, HS6ST1, HS6ST3, HSD11B1, HSD17B10, HSD17B4, HSDL2, HSPA1B, HSPA4L, HSPD1, HSPE1, HYPK, IBA57, ID1, ID4, IFNGR1, IGF2, IGFBP2, IL17RE, IL18R1, IL1R1, IL1R2, IL1RAPL1, IL1RN, IL7R, IMMP2L, IMPA2, IMPDH2, INHBB, INTS10, IRGM, IRS2, ITIH4, ITPRIP, JMY, KARS1, KAT2A, KAZN, KBTBD11, KCNB1, KCNE3, KCNJ14, KCNMB4, KCTD12, KIAA0408, KIF21A, KIF7, KLB, KLRG1, KRIT1, KRTAP19-2, KYNU, LAIR1, LAMA4, LAMB3, LBR, LDLRAD3, LFNG, LGALS12, LIAS, LIN7A, LIPA, LIPE, LMBR1, LMO3, LPAR6, LPCAT3, LPIN1, LPL, LRIG3, LRP8, LRPPRC, LRRC39, LRRC8B, LRRD1, LRRK2, LSAMP, LSP1, LUC7L3, MAFB, MAGEH1, MAN1A2, MAN1C1, MAOA, MAP2K6, MAP3K1, MAP3K8, MCCC2, MDFI, MDM2, MEDAG, MEF2C, MESP1, MEST, METRN, METTL25, METTL8, MFF, MFSD2A, MGAT3, MGST1, MIPOL1, MMD, MME, MMP19, MNMIP1, MOB3B, MRO, MRPL32, MRPL50, MRPS25, MRRF, MSI2, MST1, MT1E, MT1G, MT1X, MTERF3, MTERF4, MTHFD2L, MTRES1, MTURN, MYC, MYCBP, MYCL, MYH3, MYLIP, NAA25, NABP1, NAMPT, NANOS1, NAXE, NCBP2AS2, NDFIP2, NDUFAF2, NDUFAF4, NEURL1, NFIA, NFIL3, NFYA, NID1, NID2, NIM1K, NKRF, NMD3, NNMT, NOL10, NOLC1, NOP14, NOP16, NOP56, NOTCH3, NPR3, NPY2R, NR1H3, NR4A2, NRCAM, NUCLEOLIN, NUPR2, OASL, ODAM, ODR4, OLAH, OMA1, OR4D6, OR7G1, ORC5, OVGP1, OXSM, PABIR2, PABPC4, PAPPA, PAPPA2, PBX1, PC, PCDH18, PCDH9, PCK1, PCOLCE2, PCSK1, PCSK5, PCTP, PCYOX1L, PDCD4, PDE10A, PDE3B, PDE4D, PDE4DIP, PDE8B, PDK4, PDSS1, PDZD2, PEDS1, PER1, PEX11A, PEX19, PF4, PFKM, PGRMC1, PI15, PIERCE1, PIGL, PIK3C2B, PIK3R1, PIK3R3, PIM1, PIR, PKDCC, PLA2G4A, PLAAT3, PLIN1, PLIN2, PLIN4, PLP1, PLPP1, PLXNA4, PLXND1, PM20D1, PNP, PNPLA2, PNPT1, PNRC1, POGLUT1, POLR1B, POLR1C, POLR2H, POLR3G, PON2, POP5, POR, PPARG, PPARGC1A, PPARGC1B, PPAT, PPIL6, PPP1R15B, PPP1R1A, PPP1R1B, PPP1R3E, PPP2R1B, PPT1, PPT2, PRAMEF15, PRAMEF4, PRAMEF5, PRDX4, PRDX6, PRKAR2B, PRMT7, PROK1, PRR3, PRSS36, PRXL2A, PTCD1, PTCD3, PTGDR2, PTGER2, PTGER3, PTGES, PTGFR, PTGS1, PTPN4, PUM3, PUS3, PUS7, PYGB, QTMAN, RAB20, RAB5IF, RAMP1, RASD1, RBMS1, RBMY1B, RBP4, RCBTB2, RCL1, RDX, RECQL5, RETREG1, REV3L, RFTN2, RGS16, RGS18, RGS2, RINT1, RIOK2, RIPOR3, RMDN2, RMDN3, RMND5A, RNPC3, ROR1, ROS1, RPL17, RPL27A, RPL34, RPL39, RPP40, RPRD1A, RPS27, RPS29, RPS4Y1, RPS4Y2, RPS6, RRS1, RSAD1, RSL1D1, RSPO2, RTN4RL1, RXYLT1, S100A8, S100P, S1PR1, S1PR3, SAA1, SAA2, SAMSN1, SAT1, SCARB1, SCLY, SCPEP1, SDHAF3, SDHAF4, SEC14L2, SEC31B, SELENOI, SELENOP, SELENOW, SEMA3G, SERPINA3, SERPINI1, SESN1, SESTD1, SETD6, SF1, SFRP2, SHPRH, SIK2, SIX1, SLC16A1, SLC16A4, SLC16A6, SLC18B1, SLC19A2, SLC19A3, SLC22A23, SLC22A5, SLC25A19, SLC25A51, SLC2A13, SLC33A1, SLC43A2, SLC44A1, SLC67A2, SLCO2A1, SLIRP, SLTM, SMAD6, SMIM3, SMN1, SMOC1, SNAPC4, SNX32, SORBS1, SOS1, SPINK6, SPON1, SPRY1, SPTSSA, SPTY2D1, SRD5A3, SREK1, SRPRB, SRPX, SRPX2, SRXN1, SSB, SSBP2, ST3GAL5, ST6GALNAC4, ST6GALNAC6, ST8SIA4, STAC2, STAR, STAT5A, STEAP1, STRAP, STXBP4, SULF2, SUPV3L1, SYN2, SYT12, TAF1C, TAF4B, TAF8, TAMM41, TARBP1, TBC1D16, TBC1D31, TBC1D8, TBX15, TBXAS1, TCAF2, TCIM, TCTN1, TCTN3, TDRD9, TENM4, TENT5A, TEX19, TFAM, TFAP2D, TFF2, TGFBR3, THBD, THEM4, THNSL1, THRA, THSD7A, TIGAR, TIMM21, TIMM8A, TIMP4, TKT, TLCD4, TLE1, TLE3, TMED5, TMEM100, TMEM135, TMEM161A, TMEM164, TMEM177, TMEM182, TMEM259, TMEM37, TMEM38B, TMEM39A, TMEM43, TMEM45A, TMT1A, TMTC1, TNFAIP6, TNFRSF10D, TNFRSF21, TNNI2, TNS1, TOB1, TOMM20, TOMM5, TOP1, TRABD2A, TRARG1, TREM1, TRIAP1, TRMT10C, TRMT6, TSC22D3, TSEN2, TSHR, TSKU, TSPAN14, TSR1, TTC39C, TTF2, TTLL12, TTPAL, TXNDC5, UBE2H, UBFD1, UBR3, UGGT2, UGT1A6, UQCRC2, USP45, UTP15, VAMP8, VASH1, VCAM1, VEGFD, VKORC1L1, VMA21, VWCE, WASF3, WDR12, WDR3, WDR75, WDR86, WDR91, XPO5, XXYLT1, XYLT1, YAE1, ZBED3, ZBTB16, ZCCHC24, ZEB2, ZKSCAN7, ZNF10, ZNF124, ZNF174, ZNF320, ZNF331, ZNF354A, ZNF397, ZNF503, ZNF550, ZNF577, ZNF587B, ZNG1E, ZP1

Column: 41598_2017_10983_MOESM4_ESM.xls-VENN_OS_vs_CNT_UP_TG1_O-GeneSymbol
Caption: Table s3
Genes (377): ABAT, ABCA6, ABCD2, ABLIM2, ABLIM3, ACKR1, ACSL1, ACTR2, ADAM32, ADH1B, ADM2, ADPRH, ADRA1B, AKAP12, ALOX15B, ALOX5AP, AMY1C, ANGPT1, ANGPTL1, ANGPTL4, ANKRD1, ANKRD30A, ANO3, ANTXR1, AOC3, APBB2, APOC3, APOD, AQP9, AREG, ARFIP1, ARHGAP26, ARL4A, ARMC12, ARMC2, ARMC8, ASPN, ATP1A2, AZGP1, AZI2, B3GALT2, BATF, BCAT1, BLK, BPNT1, BRWD1, BTN2A1, C5AR1, CACNG1, CADM3, CALCRL, CAPN10, CARD9, CBS, CBX3, CCDC144A, CCDC158, CCDC68, CCN2, CCPG1, CCT6B, CD163, CD164, CDH15, CDKL5, CES1, CHORDC1, CHST1, CHST2, CIMAP1D, CLMN, CNR1, CNTNAP5, COL28A1, COL4A4, COX6A2, CPPED1, CRLF1, CTH, CXXC4, CYP19A1, CYP1A1, CYP24A1, CYP27A1, CYP3A5, CYP3A7, DAAM2, DCN, DDAH1, DEFB121, DHRSX, DKK1, DNAJB4, DNAJC6, DPT, DPY19L1, DPYSL3, DRAXIN, DUSP1, DUSP11, DUSP23, EGR2, EXPH5, FAM151A, FAM222B, FAM228B, FAM43A, FBXO10, FCRL6, FERMT2, FGD4, FKBP5, FMO2, FMO3, FOXO1, FOXO3, FPR1, FRAS1, FRK, FRY, GADD45A, GADD45B, GARIN5A, GCLC, GDF6, GDPD1, GJD3, GLDC, GLIS2, GLS, GMFG, GOLIM4, GPALPP1, GPAM, GPX7, GREM1, HBP1, HENMT1, HERC3, HES7, HIF1A, HIP1R, HNRNPCL1, HOXB7, HS6ST3, HSD11B1, HYCC1, ICA1, IFITM10, IGF2, IL18R1, IL1R2, IL20RB, IL6ST, INHBB, INHBE, IRS2, ITGA10, ITGA2, ITIH3, JMY, JPH2, KCNB1, KCNIP3, KCNJ16, KDM7A, KIAA0408, KRIT1, KRT5, LACC1, LAMA1, LCE3D, LEPR, LHFPL5, LMBR1, LPAR6, LSP1, LTBP1, MAMDC2, MAP3K8, MATN3, MCTP1, MFAP4, MIA2, MIPOL1, MKX, MMP15, MMP7, MOB3B, MORF4L2, MPLKIP, MSN, MT1E, MT1G, MT1X, MTMR3, MXD4, MYBPC3, MYO15A, MYO3A, NANOS1, NDST1, NEDD9, NEXN, NID2, NIPAL2, NKD1, NOTCH4, NPHS2, NPR3, NRCAM, NUDT4, OLAH, OMD, OR4A15, OR4D6, OR5F1, OR7G1, OSBPL10, OXR1, P2RX2, PALM, PAPPA2, PARD6B, PARG, PCDH19, PCDH9, PCLO, PCNX1, PDE6A, PDK4, PDZD2, PEDS1, PER1, PF4, PF4V1, PHACTR2, PIK3R1, PIP, PLCL1, PLEKHA1, PLEKHA7, PLXNA2, PMAIP1, PPARGC1A, PPIH, PRDM1, PRDM5, PREX2, PRL, PROC, PRRX2, PRXL2A, PTGS1, PTPRO, RAB11FIP1, RAB18, RANBP3L, RBM24, RBMS1, RELN, REPS2, RFTN2, RGS18, RGS2, RIPOR2, RMDN2, RNF175, RNF207, ROS1, SAA1, SAA2, SAMD4A, SAMD9, SAMSN1, SELENOP, SERPINA3, SERPINI1, SESTD1, SH2D1A, SH3BGRL2, SHPRH, SIX1, SLC16A6, SLC17A5, SLC19A2, SLC22A15, SLC22A2, SLC26A2, SLC30A2, SLC30A7, SLC38A1, SLC38A6, SLC43A2, SMARCA2, SMOC1, SMPD3, SNRPC, SON, SORT1, SP140, SPAAR, SPATA9, SPINK1, SPINT2, SRD5A2, SRP19, SRRM3, ST3GAL5, STAC2, STARD13, STC2, STK38L, STON2, STRA6, STXBP5L, SUGCT, SULT1C2, SUPV3L1, SURF4, SVEP1, TAF5L, TAF8, TBC1D19, TBC1D31, TCEAL2, TCEAL4, TCL1B, TDRD9, TENM4, TFAP2C, TGFB2, THBD, TIGAR, TIGD7, TIMP4, TIPE3, TLK2, TLR2, TMEM100, TMEM192, TMEM259, TMEM267, TMEM37, TMTC1, TNFAIP6, TNNI2, TPO, TREM1, TRIM63, TSC22D3, TSEN15, TUG1, TUT7, UBAP2L, UBTD2, UGGT2, UGT1A6, ULBP1, UNC5B, UPF3A, USP6, WBP1L, XIAP, XIRP2, YWHAZ, ZBTB16, ZBTB38, ZC2HC1A, ZC3H7B, ZDHHC21, ZNF222, ZNF260, ZNF320, ZNF331, ZNF587B, ZNF676

Column: 41598_2017_10983_MOESM5_ESM.xls-ALL_ENTITIES_TG1_AD_vs_AD_UP_3-GeneSymbol
Caption: Table s4
Genes (223): ACKR1, ACTA2, ACTG2, ADAM19, ADAMTS10, ADAMTS6, ADGRA2, ADSS1, ALOX15B, AMY1C, ANO4, ANO7, AOPEP, AQP9, ARHGAP45, ARNT2, BHLHE40, BMP2, C5AR1, C6orf132, C8orf34, CA9, CCDC190, CCN1, CCN2, CD163, CDH4, CFAP20DC, CFI, CNN1, COL1A1, COL3A1, COL4A4, COL5A1, CORO2A, CPE, CPNE5, CRLF1, CRY1, CSRP2, CTHRC1, CXCL3, CXCL6, CXCL8, CXXC4, CYP27C1, CYTL1, DACT1, DDC, DDIT4, DKK1, DKK2, DMBT1, DNAJC22, DPT, DSP, DYNC2LI1, EDN1, EFNB3, EGR2, EVA1A, FAM20A, FAM53C, FAM8A1, FANK1, FAP, FBXO32, FCRL6, FGF1, FGF7, FIGNL2, FNDC1, FOXO1, FPR1, FRAS1, FRMD6, GAS1, GGT5, GJA1, GPC4, GRHL1, H2BW1, HAPLN1, HAS1, HEY1, HIF1AN, HMGCS2, HR, HS6ST3, ID2, IFITM10, IGF1, IGF2, IGFL3, IL17RD, IL1R2, INAVA, INHBB, IRS2, JCAD, KCND2, KDM7A, KIAA1958, KRT80, KRT83, KRT86, KRTAP19-1, LBH, LCE2D, LIMS2, LMCD1, LRATD1, LRRC15, LUM, MAP3K9, MATN3, MEGF6, MEX3B, MFAP2, MFAP4, MLF1, MOB3B, MYCL, MYL2, MYL9, NDNF, NDRG1, NEDD9, NFE2, NOX4, NPR3, NRARP, NREP, NRG1, NTM, NYNRIN, OR4A47, PDE10A, PDE4D, PDLIM3, PF4V1, PGF, PHACTR4, PI15, PIANP, PLCL1, PLEK2, PLXDC2, PMEPA1, POSTN, PPARGC1A, PPFIA4, PRDM1, PRIM2, PRL, PRR5L, PRRX2, PTGS1, PTGS2, RASSF2, RBMY1B, RBP1, REPS2, RFX8, RGS16, RGS18, RGS2, RNF122, RNF152, RNF207, ROS1, RSPO3, RUNX1T1, S100A8, S1PR1, SAMSN1, SAMTOR, SCG5, SCYL2, SERTAD4, SFRP1, SFRP2, SIK1, SNAI1, SOCS6, SOX4, SPAG4, SPINK6, SPON1, STAT4, STK33, SULF1, SUSD2, TAGLN, TENM2, TGM2, TIAM2, TLE6, TMEM26, TMPRSS2, TMSB15A, TNFAIP6, TNFRSF11B, TNNT1, TNS3, TPD52L1, TPM1, TREM1, TRIM62, TRPM2, TSPAN9, TSPY3, TUG1, TXLNB, TYRP1, VASH2, VAV3, VLDLR, ZBED1, ZNF395, ZNF670, ZNF728, ZNFX1

Column: 41598_2017_10983_MOESM2_ESM.xls-Table_s1_ALL_ENTITIES_TG1_OS_v-GeneSymbol
Caption: Table s1
Genes (1164): A1BG, AADAC, ABCC3, ABCG4, ABHD14A, ABHD4, ABTB1, ABTB2, ACACB, ACAP3, ACKR3, ACTA2, ACTBL2, ACTG2, ACVR1C, ADAM10, ADAM12, ADAM19, ADAM8, ADAMTS10, ADAMTS12, ADAMTS14, ADAMTS15, ADAMTS18, ADAMTS4, ADAMTS6, ADAMTSL1, ADAT3, ADCY4, ADGRA2, ADGRB2, ADGRG6, ADHFE1, ADIPOQ, ADTRP, AGPAT4, AHNAK, AHRR, AK4, AKAP12, AKT3, ALDH18A1, ALDH1B1, ALG13, ALG3, AMIGO2, AMOTL2, AMTN, ANAPC5, ANGPTL4, ANKDD1A, ANKRD1, ANKRD10, ANKRD13A, ANKRD44, ANKRD52, ANKS3, ANO4, ANO7, ANTXR1, ANXA8L1, AOPEP, APBB2, APC2, APCDD1L, AQP1, AQP9, ARHGAP4, ARHGAP45, ARHGAP5, ARID3A, ARID3B, ARL4C, ARLN, ARMC9, ARMH4, ARNT2, ARRDC1, ARSB, ARSI, ASB4, ASMTL, ASPHD1, ASPN, ATAD3A, ATAD3B, ATOX1, ATP10A, ATP1B1, ATP6V0B, ATP8A2, ATXN1, AZIN2, B4GALNT1, B9D2, BACE1, BAG1, BANP, BBOF1, BCAT1, BCKDHA, BCL11A, BCL2L11, BCL3, BCL7A, BDKRB1, BET1L, BMAL2, BMF, BMP2, BMP6, BNIP3, BOK, BOLA2B, BORCS8, BPGM, BTBD19, C11orf24, C11orf86, C11orf96, C11orf97, C15orf62, C19orf53, C1QL4, C1orf198, C2CD3, C5AR2, C5orf46, CA9, CACFD1, CADM1, CADM3, CALCRL, CALD1, CALHM6, CAMK1D, CAMK1G, CAMK2N2, CAPG, CAPZB, CARMIL1, CASP9, CATSPER1, CAVIN3, CAVIN4, CBX2, CCDC144A, CCDC149, CCDC157, CCDC159, CCDC177, CCDC88B, CCDC9B, CCIN, CCNE1, CCNG2, CD274, CD70, CD99, CD99L2, CDA, CDH1, CDH11, CDH2, CDK10, CDK11A, CDK14, CDK2AP2, CDK5R1, CDK6, CDKN1C, CDKN2D, CDR2L, CDYL2, CELSR2, CEMIP2, CEP131, CEP170B, CEP44, CGN, CHKA, CHLSN, CHMP1B, CHRNA9, CHST1, CHST11, CHST12, CHST6, CIB2, CILP, CITED1, CLEC18B, CLIC4, CLPX, CLSTN2, CLTCL1, CMTM3, CMTM4, CNGA3, CNN1, CNTFR, COG6, COL10A1, COL11A1, COL16A1, COL1A1, COL27A1, COL3A1, COL4A1, COL4A2, COL4A4, COL5A1, COL5A2, COL7A1, COL8A2, COMTD1, CORIN, CORO2A, CORO7, COX14, COX16, CPB1, CPEB1, CPNE7, CPTP, CPXM2, CPZ, CRADD, CRISPLD2, CRLF1, CRYAB, CSDC2, CSF1R, CSRNP1, CSRP2, CSRP3, CST11, CST6, CTDSP1, CTDSP2, CTIF, CTNNB1, CTNNBIP1, CTPS1, CTSF, CTSZ, CUX2, CXCL12, CYP24A1, CYP27C1, CYSRT1, CYTH1, CYTIP, CYTL1, DAAM1, DACT1, DACT3, DAPK3, DBN1, DBNL, DCBLD1, DCSTAMP, DDB2, DDC, DDX56, DEF8, DENND2A, DENND2C, DENND3, DGKD, DHRS2, DISC1, DIXDC1, DKK2, DKK3, DLG1, DLX2, DLX4, DLX5, DMD, DMTN, DNAH17, DNAJB11, DNAJB5, DNAJC5, DNM3, DOCK9, DOK7, DPCD, DPT, DPY19L3, DRC10, DSP, DTX4, DUSP23, DVL1, DYNLT3, DYSF, E2F7, EBP, ECE2, EDIL3, EDN1, EFNA4, EFR3B, EGFL8, EGR1, EGR2, EHD1, EHD4, EIF4E2, ELN, ELP5, EMB, EMC6, EMP2, ENTREP2, ENY2, EPHB2, EPHB3, EPOP, EPS8L1, ERBB3, ERCC6, ERMN, ETV6, EVI5L, EXD3, EXPH5, EXTL1, EXTL3, F11R, FABP4, FAM167B, FAM180A, FAM53C, FAM78A, FANK1, FAXDC2, FBLL1, FBLN1, FBLN5, FBXL15, FBXO32, FCRL6, FFAR3, FGD6, FGF1, FHL1, FIBCD1, FIBIN, FIGNL2, FILIP1L, FKBP11, FMNL1, FNDC1, FOLR3, FOXO6, FOXP1, FOXQ1, FOXS1, FPR1, FRAT2, FRMD5, FRMD6, FRY, FSTL3, FTSJ1, FUT4, FZD2, FZD7, GALC, GALNT10, GALNT16, GARRE1, GATA6, GBP5, GDF15, GDNF, GFRA1, GGA1, GLA, GLI1, GLI2, GLIPR2, GLS, GNAS, GP1BB, GPA33, GPAA1, GPAM, GPAT2, GPC1, GPER1, GPR143, GPR155, GPR176, GPR180, GPR68, GPSM1, GREM2, GRIA3, GRIK2, GRIN3B, GRPR, GSDMB, GSN, GXYLT2, H2AJ, H2BW1, HACD1, HAPLN1, HAPLN3, HCCS, HDAC5, HDAC7, HDIP1, HES4, HES6, HES7, HHAT, HHIP, HHIPL1, HIF1A, HIP1R, HIVEP2, HIVEP3, HLA-DQA1, HMGB3, HMGCS2, HMOX1, HOXB2, HOXC9, HRCT1, HRH1, HS3ST5, HSD17B10, HSP90B1, HSPA5, HSPB2, HSPB3, HSPB7, HTR1F, HTR2A, ICA1, ICOSLG, IER2, IER3, IFFO2, IFI44, IFIH1, IFIT1, IFITM10, IGF1, IGF1R, IGF2, IGF2BP1, IGFBP3, IGFL3, IL11, IL15, IL17RD, IL1A, IL1RN, IL24, IL32, IL6, ILF2, IMPA2, IMPDH1, INAVA, ING1, ING4, INHBA, INPP4B, INPP5K, INTS1, IP6K1, IQCN, IRAG1, IRAG2, IRF7, ISG15, ISG20, ITGA1, ITGA11, ITGB1, ITGB3, ITGBL1, ITIH4, IVNS1ABP, JAM2, JARID2, JCAD, JMJD4, JMJD7-PLA2G4B, KAT8, KBTBD11, KCNG1, KCNJ6, KCNK6, KCNMB4, KCNN4, KDELR3, KDM4B, KDM7A, KHDC1, KHNYN, KIAA1549L, KIF17, KIRREL3, KISS1, KLB, KLF13, KLF2, KLF4, KLHL17, KLHL28, KLK1, KPNA7, KREMEN1, KRT16, KRT17, KRT34, KRT6A, KRT86, KRTAP1-1, KRTAP1-5, KRTAP2-3, KY, LAG3, LAMTOR4, LARGE1, LARP1B, LARP6, LAT2, LBH, LCE2D, LCE3A, LCE3D, LCTL, LDHD, LEFTY1, LFNG, LHB, LIF, LIMCH1, LIMK1, LIMK2, LIMS1, LIMS2, LIPE, LIPG, LMBR1L, LMCD1, LMNTD2, LMO3, LMO7, LMOD1, LONRF3, LOX, LOXL2, LPCAT2, LPIN3, LPL, LPXN, LRGUK, LRP11, LRP4, LRRC15, LRRC17, LRRC20, LRRFIP1, LRRFIP2, LSP1, LYPD1, LYPLA1, MAF, MAFF, MAFK, MAGEA12, MAGEH1, MAGIX, MANF, MAP3K14, MAP3K7CL, MAP4K2, MAP6D1, MAPK8, MAPK8IP3, MARK4, MAT2B, MATN3, MBNL2, MBOAT2, MDGA1, MEAK7, MEF2B, MEI1, METRN, METRNL, MEX3A, MEX3B, MFAP2, MFAP3L, MFAP4, MFAP5, MFN1, MFN2, MGAT3, MGRN1, MICAL2, MICALL2, MICOS10-NBL1, MIEF2, MINDY2, MLF1, MMP1, MMP11, MMP14, MMP2, MMP23B, MMP24, MNMIP1, MOB3B, MOGS, MON1A, MPP2, MPV17L2, MRPL4, MSI2, MTFP1, MTOR, MVB12B, MXRA7, MYADM, MYB, MYL12A, MYL2, MYO10, MYO1D, MYO7B, MYOM1, MZF1, N4BP2L1, NALCN, NANOS3, NANS, NARF, NCAPH2, NCF2, NCK2, NCKAP5, NDOR1, NDRG4, NDUFAF3, NDUFAF7, NDUFC2, NDUFS5, NEIL1, NEK10, NEK6, NEK7, NFASC, NFATC1, NFATC4, NFXL1, NHSL3, NIPAL4, NKD1, NKX3-1, NLRP3, NLRX1, NOG, NOL4L, NOTCH4, NOX4, NPHS1, NPLOC4, NR5A2, NRARP, NRAS, NRBF2, NREP, NRG1, NRP2, NTM, NUAK1, NUAK2, NUMBL, NXPH3, NYNRIN, OBSL1, OCIAD2, OLFML2B, OLR1, OPN3, OR10A6, OR4A47, OR4D6, OR7E24, OR7G1, OSBPL2, OSBPL7, OTOP3, OTX1, OVGP1, OXTR, P2RY2, P2RY6, P3H1, P4HA1, P4HA2, P4HA3, PADI1, PAK3, PALLD, PALM2AKAP2, PAM, PBX1, PBX3, PCDH10, PCDHB8, PCED1B, PCK1, PCMT1, PDC, PDCD1LG2, PDE10A, PDE11A, PDE2A, PDE3B, PDE4D, PDE4DIP, PDE6A, PDGFA, PDGFC, PDIA3, PDIA5, PDIA6, PDLIM3, PDLIM7, PDXDC1, PDXK, PECAM1, PEDS1, PELI1, PELI2, PEX39, PFKFB3, PFKFB4, PFKP, PFN4, PGF, PGM2L1, PGM5, PHACTR2, PHAF1, PHRF1, PI15, PIDD1, PIGS, PINK1, PIWIL4, PKD2L1, PKN3, PLAT, PLAU, PLCB4, PLCXD2, PLEK2, PLEKHA1, PLEKHG3, PLEKHG5, PLEKHO1, PLK2, PLOD2, PLPP4, PLPP7, PLXNA4, PLXND1, PM20D1, PMEPA1, PNKD, PODNL1, PODXL, POGLUT2, POLG, POLM, POP7, PORCN, POSTN, POTEF, POU2F2, POU3F2, PPARD, PPFIA4, PPIC, PPOX, PPP1R13L, PPP1R1B, PPP1R3B, PPP2R1B, PPT2, PQBP1, PRAMEF15, PRAMEF4, PRDX6, PRICKLE1, PRKAR2B, PRMT7, PROC, PRRT2, PRTFDC1, PSG3, PSG5, PSKH1, PSMD2, PSMD7, PSORS1C1, PTGDS, PTGER3, PTGS2, PTPRB, PTPRF, PTPRK, PXDN, PXMP4, RAB15, RAB30, RAB3A, RAB3B, RAB3GAP1, RABL2A, RADIL, RAMP1, RARRES2, RASA3, RASEF, RASSF1, RASSF2, RASSF7, RBFOX1, RBM14, RBM14-RBM4, RBMS2, RBP1, RCAN2, RCC2, RCN2, REC8, RECK, RECQL5, REEP2, RELB, RELT, RERGL, RFLNB, RGL1, RGS10, RGS16, RGS9, RHEBL1, RHOBTB1, RHOT2, RIPK4, RNASE1, RNASEH2C, RNF112, RNF121, RNF122, RNF152, RNF175, RNF207, RPAP1, RPH3AL, RPUSD1, RPUSD2, RSPO2, RTL10, RTN2, RUNX3, S100A10, S100A2, S100A8, S1PR2, S1PR3, SACK1G, SALL4, SAMD4A, SAMTOR, SAR1A, SART1, SBF1, SCAP, SCG5, SCHIP1, SCN9A, SCYL1, SDF2L1, SEC13, SEC14L1, SEC14L2, SEC24C, SEL1L, SELENOW, SELPLG, SEMA7A, SERHL2, SERPINA9, SF3B5, SFXN5, SGCA, SGCD, SGIP1, SGK1, SGPL1, SH3BP5L, SHANK2, SHROOM3, SIK1, SIK2, SIL1, SIPA1L1, SIRPA, SIRPG, SIRT4, SIRT7, SKP2, SLAMF8, SLAMF9, SLC12A4, SLC20A2, SLC22A23, SLC25A29, SLC25A41, SLC26A2, SLC29A1, SLC2A1, SLC2A12, SLC2A8, SLC36A1, SLC39A13, SLC41A2, SLC45A3, SLC46A3, SLC4A3, SLC67A2, SLC6A16, SLCO2A1, SLIT3, SMAD7, SMC1A, SMCO4, SMN1, SMO, SMOC1, SMPD3, SNAI1, SNAP23, SNAPC4, SNF8, SNTG1, SNX25, SOCS1, SOD3, SOHLH2, SOX4, SPAG4, SPARC, SPATA17, SPCS3, SPECC1, SPHK2, SPINK1, SPINK4, SPINK6, SPINT2, SPOCD1, SPON2, SPSB1, SPTBN5, SRPX2, SRRM3, SRSF2, SRSF5, STARD10, STARD5, STMP1, STRA6, STRBP, STX1B, SUFU, SUGCT, SYNGR2, SYNJ2, SYT12, SYT7, SYTL4, TAGLN, TARS3, TAS1R3, TBCD, TBXA2R, TCAF2, TCEAL6, TCF7, TCF7L1, TCP11, TCP11L1, TCP11L2, TDG, TECPR1, TEDC1, TEK, TENM2, TENT5C, TEPSIN, TET1, TFAP2C, TFEB, TFIP11, TG, TGFB1I1, TGFB2, TGFBI, TGIF2, TGM2, THADA, THBS1, THBS2, THOC3, TICAM1, TIMM29, TIMP1, TIMP2, TIMP3, TIPARP, TLCD4, TLE2, TMC3, TMED9, TMEM119, TMEM120B, TMEM132A, TMEM132B, TMEM161A, TMEM178B, TMEM190, TMEM191B, TMEM214, TMEM217, TMEM266, TMEM35A, TMEM45A, TMEM51, TMEM8B, TMOD3, TMPRSS2, TMSB15A, TMSB15B, TNC, TNFAIP1, TNFAIP6, TNFRSF12A, TNFRSF25, TNFSF10, TNFSF9, TNIP1, TNNI2, TNNT1, TNS1, TOB1, TOLLIP, TP53I3, TP53INP1, TPD52L1, TPM1, TPST1, TPST2, TRADD, TRAF4, TRIM11, TRIM46, TRIO, TRO, TRPM2, TSHR, TST, TSTD3P, TTC21A, TTC29, TTC7A, TTLL11, TUBA4A, TUBB6, TUFT1, TXNDC5, TXNL4A, TYRP1, UBAP1L, UBASH3B, UBE2D4, UBE3B, UBFD1, UBL3, UCN2, UGGT2, UHRF2, ULBP2, ULK1, ULK4, USP12, USP20, USP35, USP54, VASH1, VASH2, VAT1, VCAN, VCP, VDR, VEPH1, VPS37B, VPS9D1, VSIG4, VSTM1, VSTM2L, VWCE, WDR55, WDR86, WDR90, WFDC10B, WFDC3, WNT11, WNT7B, WSB2, XXYLT1, XYLT1, YJU2, ZBED2, ZBTB46, ZC3H3, ZCCHC14, ZDHHC14, ZGPAT, ZNF174, ZNF254, ZNF324B, ZNF341, ZNF365, ZNF444, ZNF469, ZNF608, ZNF771, ZNF774, ZNF775, ZNF821, ZNF837, ZNRF1, ZP1, ZSWIM4, ZSWIM6, ZSWIM8
